Paper: PMC5022900
Gene lists read by software from the paper's tables and supplementary files (Rummagene). Names were converted to human gene symbols, whatever the organism studied; row order is not kept.

Column: or-36-04-1875.nxml--Gene_symbol
Caption: genes involved in the molecular regulation of MHC class II genes. As described in **Table IV**  Summary of changes in gene expression for molecular regulation of MHC class II genes by microarray analysis in the HCT-116 cellsF1.75D1CIITACREB1CREB2 (ATF4)CREB3CREB5EP300 (KAT3B)KAT2B (PCAF)NFYANFYBNFYCPCBP4 (CBP)RFXANKRFXAPRX5
Genes (14): BAK1, TYMS, HLA-DRA, TP53, HLA-C, HLA-A, HLA-DQB1, HLA-B, BCL2, HLA-DRB1, HLA-DPB1, ACTB, BAX, HDAC1

Column: or-36-04-1875.nxml--Gene_name_synonym
Genes (9): RFXAP, NFYA, CIITA, CREB3, CREB5, CREB1, RFXANK, NFYC, NFYB
